Source: Rummagene, which extracts columns of genes from supplementary tables. Genes are given as human symbols even where the study used another organism, and not in the table's order.

Genes (267): A1BG A2M ABHD17A ACLY ACO1 ACTA2 ACTG1 ACTR3 ADAMTS13 AFP AGRN AHCY AHNAK2 AHSG ALB ALDH9A1 ALDOA AMBP AMY2B ANP32B ANXA2 AOC3 APMAP APOA1 APOA4 APOB APOC2 APOC3 APOE APOH APOM ARF1 ASS1 ATIC ATP1A1 BLVRB BPGM BRD9 C3 C4BPA C5 C6 C7 C8A C9 CABYR CALM2 CAP1 CAPN5 CAPZA1 CAV1 CBR1 CCN2 CCT3 CD59 CFAP100 CFI CFL1 CKM CLEC3B CLIC1 CLTC CLU CNTN1 COL1A1 COL6A1 CORO1A CP CPA1 CPB2 CRP CTSA DCD DEFA1 DIAPH1 DMBT1 DPYSL5 EDIL3 EEF1A1 EEF1G EEF2 EFEMP1 EHD3 EMILIN1 ENO1 ENO3 F10 F13A1 F2 F5 F9 FBLN1 FEN1 FERMT3 FLNA FN1 G6PD GALNTL6 GAPDH GC GCLM GMPS GNG12 GPX1 GPX3 GSN GSTCD H1-3 H2AC19 H2BC5 H3C14 H4C3 HBA1 HBB HBG1 HGFAC HMGB1 HNRNPH1 HNRNPM HP HRG HSP90AA1 HSP90AB1 HSPA1B HSPA8 HSPB1 HSPG2 IGF2 IGFBP2 IGLL5 IGSF22 ILK ITGB1 ITIH2 ITIH3 ITIH4 JCHAIN KIZ KNG1 KPNB1 KRT1 KRT10 KRT16 KRT2 KRT73 KRT9 KTN1 LAMA4 LAMP2 LDHA LDHB LGALS3BP LIMD1 LIMS1 LOC110384692 LRP1 LTF LUM MACROH2A1 MEP1A MFGE8 MICAL2 MICU3 MMP1 MOCS3 MSN MVP NAP1L1 NHLRC2 NOSTRIN NRBF2 NUCLEOLIN PARVB PCDHGA5 PDCD6IP PFKL PFN1 PGAM1 PGD PGK1 PHGDH PKM PLG PNP POSTN PPARD PPIA PPIE PRDX2 PRDX4 PRDX5 PRDX6 PROS1 PSMA1 PSMA2 PSMA5 PSMA7 PSMB1 PSMB10 PSMB2 PSMB3 PSMB4 PSMC3 PSMD2 PYGB PYGL RAB11B RAB1A RAB7A RAC2 RAN RAP1B RAP1GAP2 RBP4 REXO1 RGN RHOC RNF168 RPL4 RPLP1 RPLP2 RPS20 S100A1 S100A8 S100A9 SAA2-SAA4 SDCBP SELENBP1 SERPINC1 SERPIND1 SERPINF1 SERPINF2 SERPING1 SERPINH1 SLC1A5 SLC22A8 SLC2A1 SLC4A1 SPP1 SPP2 SRPX ST13 SYMPK TAGLN2 TF TFRC TG TGFBI THBS1 THBS4 TLN1 TMF1 TRIO TUBA1B TUBA4A TUBB TUBB1 TUBB4A UBA1 UBA52 VASP VCL VTN WDR37 XPNPEP1 YJEFN3 YWHAZ
Column: DataSheet_1.xls-Supplementary_Table_S1-Unnamed_3
Caption: EV proteome analysis led to the identification of a total of 268 proteins ( **Supplementary Table S1**)  Click here for additional data file

Genes (101): A2M ACLY ACO1 ACTG1 AFP AHCY AHSG ALB ANXA2 APOB APOE APOM ATIC C3 C5 C7 C9 CCN2 CFI CFL1 CLEC3B CLIC1 CORO1A EDIL3 EEF1A1 EEF2 EHD3 ENO1 ENO3 F10 F2 F5 FBLN1 FERMT3 FLNA G6PD GAPDH GC GPX3 GSN H1-3 H2AC19 H2BC5 H3C14 H4C3 HBA1 HGFAC HMGB1 HP HSP90AA1 HSP90AB1 HSPA1B HSPA8 HSPB1 IGF2 ILK ITGB1 ITIH2 ITIH3 KRT1 KRT9 LDHA LDHB LGALS3BP LOC110384692 LRP1 LTF LUM MACROH2A1 MEP1A MFGE8 MMP1 MVP PARVB PFKL PFN1 PGAM1 PGD PGK1 PHGDH PKM PPIA PRDX6 PSMA5 PSMA7 PSMB1 RAP1B RPLP1 SDCBP SLC1A5 SLC2A1 SPP1 TFRC TGFBI THBS1 TLN1 TUBA1B TUBA4A TUBB TUBB1 VCL
Column: DataSheet_1.xls-Supplementary_Table_S2-Unnamed_1
Caption: EV proteome analysis led to the identification of a total of 268 proteins ( **Supplementary Table S1**)  Click here for additional data file

Genes (24): A2M ACTG1 ALB APOB C3 F2 F5 FLNA GAPDH HBA1 HSP90AA1 HSP90AB1 HSPA1B HSPA8 KRT1 LRP1 PGK1 PKM TGFBI TLN1 TUBA1B TUBA4A TUBB TUBB4A
Column: DataSheet_1.xls-Supplementary_Table_S3-Unnamed_1
Caption: EV proteome analysis led to the identification of a total of 268 proteins ( **Supplementary Table S1**)  Click here for additional data file

Genes (29): AFP AHSG ALB APOB CCN2 CFI CLEC3B CORO1A EDIL3 F10 G6PD GC H2AC19 H3C14 HMGB1 HSP90AA1 ITIH2 KRT9 LTF LUM MFGE8 MMP1 PPIA SERPINC1 SERPINF1 SLC2A1 SPP1 TFRC TUBB
Column: DataSheet_1.xls-Supplementary_Table_S4-Unnamed_1
Caption: EV proteome analysis led to the identification of a total of 268 proteins ( **Supplementary Table S1**)  Click here for additional data file

Genes (16): AHSG ALB ANXA2 APOB APOE CLIC1 FLNA HBA1 HMGB1 HP HSP90AA1 LTF PKM THBS1 TUBA4A TUBB
Column: fonc-12-1027914.nxml--Gene_symbol
Caption: were common across them and included HP, PKM, ANXA2, THBS1 ( Figure 4 , **Table 2**)  List of 16 proteins reported to be differentially abundant in GBC tissue as well as in plasma and plasma-derived EVsAHSGALBANXA2APOBAPOECLIC1FLNAHBA1HMGB1HPHSP90AA1LTFPKMTHBS1TUBA4ATUBB

Paper: PMC9727277
